Paper: PMC12319505
Gene lists read by software from the paper's tables and supplementary files (Rummagene). Names were converted to human gene symbols, whatever the organism studied; row order is not kept.

Column: CUP-52-568.nxml-TABLE_1-Gene
Genes (6): NOTCH1, FAT1, HNF1A, TP53, NFKBIE, TERT
